Paper: PMC12123029
Source: Rummagene, which extracts columns of genes from supplementary tables. Genes are given as human symbols even where the study used another organism, and not in the table's order.

Column: 41598_2025_Article_3625.nxml-Table_2-Markers_for_different_cell_types
Genes (7): ACTA2 AQP2 CD2 CUBN NPHS1 UMOD VWF

Column: 41598_2025_3625_MOESM1_ESM.pdf-0-MT1H
Genes (49): ACAA2 ACAT1 ACLY ACSM2A AK4 AKAP12 ALKAL2 APOE AQP1 BKGD C12orf75 CALD1 CARHSP1 CDH6 CLTRN CLU CXCL14 DAB2 DPYS ECHS1 FAM107B FXYD2 GALNT11 GPX3 IL17RB KIAA1191 MAF MT1E MT1F MT1X NAPSA NAT8 OSBPL8 PCK1 PDZK1 PDZK1IP1 PTPN1 RARRES2 SLC16A9 SLC27A2 SLC2A2 SLC3A1 SLC4A4 SPATS2L TMEM176B TNFSF10 TSPAN1 UGT2A3 UGT3A1

Column: 41598_2025_3625_MOESM1_ESM.pdf-1-EMX2
Genes (49): ACMSD ACSM2B AIFM1 AKR1C3 ANGPTL3 ANK2 AOX1 ARG2 ATP1A1 BBOX1 BNIP3L CIAO2B CLIC4 CNN3 CRYAB DPP4 DUSP23 EHHADH ENPEP GGH GLRX GLYAT GRHPR ITGB8 KCNJ15 KNG1 LACTB2 LAMTOR5 LGALS2 LRP2 MGST1 MT1HL1 MT1M OPTN PRDX1 PSAT1 RARRES1 RBP5 RETREG1 RFK SLC12A1 SLC13A3 SLC16A4 SMIM32 SOD2 TINAG TMEM176A TXN UMOD

Column: 41598_2025_3625_MOESM1_ESM.pdf-2-KCNJ1
Genes (46): CKB CLCN5 CLCNKB CLDN10 CLDN16 CLDN19 CXCL12 CYP1B1 DEFB1 DNAJC19 DNASE1 DUSP9 EGF FKBP5 FOXC1 GSTM3 HRG HSPA2 KCNJ16 LPL MAL MECOM MPC1 MRPS6 MTURN MUC1 MUC15 NELL1 NRK NTRK2 NUDT4 PLAU PLCB1 POU3F3 RHOBTB3 RRAGD S100A6 SFRP1 SLC16A12 SLC25A4 TMEM207 TMEM52B TMT1A TSPAN8 UCHL1 WNK1

Column: 41598_2025_3625_MOESM1_ESM.pdf-3-AC124017_1
Genes (41): ADIRF ALDOB BEX3 C1R CA12 CASR CCND1 CLCNKA CTSB CTSL CYFIP2 EFHD1 FGB GATM GNAS GPC3 HIF1A HSPB8 ID2 IDH2 LGMN LTF MMP7 NDRG2 NNMT PIGR PLAAT4 PPP1R1A PVALB RBM3 REG1A SERPINA1 SLC16A7 SLC5A3 SLC60A1 STAT1 TUBA1A TUBA1B TYMP UGT2B7 VCAM1

Column: 41598_2025_3625_MOESM1_ESM.pdf-4-UGCG
Genes (36): ADGRG1 AKAP1 ANPEP AQP11 BHMT BIRC3 CCN1 CEBPD CTSH CUBN DNAJB4 DUSP1 FGA FGG FOS GDF15 GSTA1 HSPA1B IER2 IL32 JUN KLF6 LAP3 MIA2 NAMPT NKAIN4 PDZD11 RHOB SELENOP SLC22A2 SLC22A8 SLC34A2 SMPD1 SNX10 VIM ZFP36L1

Column: 41598_2025_3625_MOESM1_ESM.pdf-5-BHMT2
Genes (35): ADM AQP2 AQP3 CA2 CALB1 CHDH CITED2 EMX1 EPCAM FXYD4 GADD45B GATA3 HMGCS2 HOXD8 HSD11B2 HSPA1A KHK KIF21A KRT19 LHX1 LRRFIP1 NFKBIA NPR3 PAX8 PPFIBP1 PPP1R15A RASSF4 SCNN1G SLC5A12 SOX9 STC1 TACSTD2 TFPI TSPAN11 VMP1

Column: 41598_2025_3625_MOESM1_ESM.pdf-6-AIF1L
Genes (45): ADGRF1 ADGRF5 ARHGAP18 ATP6AP2 ATP6V0A4 ATP6V0B ATP6V0D2 ATP6V1A ATP6V1G3 COBLL1 DHRS7 DMRT2 DSG2 ERLN ERP27 FAM24B FGF7 FGF9 HIPK2 IL18 ITIH5 IVNS1ABP KIT LGALS3 LIMA1 LITAF MYO1B NEDD4L PPDPF PRSS23 PTGER3 RACGAP1 RALBP1 RCAN2 RHCG RTN4 SCIN SLC12A3 SLC26A7 SLC4A1 SPINK1 ST6GAL1 TMEM101 TMEM213 TMSB4X

Column: 41598_2025_3625_MOESM1_ESM.pdf-7-ATP6V1C2
Genes (37): AQP6 ATP6V1D ATP6V1E1 BACE2 BTG1 CCL14 CD46 CD9 CLNK COX6A1 COX7A1 EXOSC7 FAM13C FOXI1 GRB14 HADHB HEPACAM2 HLA-B HLA-C IGFBP5 ITGA6 MAL2 MSI2 NUCB2 PLCG2 PPP2R5A SEMA3C SLC25A39 SLC25A5 SMIM5 SPARCL1 SRARP STAP1 TMEM61 TSPAN7 UAP1 ZDHHC3

Column: 41598_2025_3625_MOESM1_ESM.pdf-8-PXK
Genes (38): ABCA5 ACSL4 AGR2 ALDH1A1 ANKRD22 ARL4D ATP6V1F BSG CLDN8 COX5A CTSD EPS8 GLTP HADHA HIGD1A HPCAL4 IFITM2 ITGB6 ITM2C MAGI1 MAGI3 MUC12 NCOA7 NUPR2 OXCT1 PACRG RNF145 S100A11 S100A2 SEC14L1 SMIM24 SRI SUCNR1 TBC1D1 TCIM TFCP2L1 TMPRSS2 WFDC2

Column: 41598_2025_3625_MOESM1_ESM.pdf-9-LINC01503
Genes (37): ACP3 AIF1 ATP6V0E1 CA4 CD59 CD74 CRIP2 CYS1 DEPTOR EMP1 FGL2 GPNMB HLA-DPA1 KCNJ11 KRT7 LAPTM5 LDHA LRP1 LYZ MGLL MS4A6A NPNT NQO1 PAPPA2 PAPSS2 PPP1R1B PTTG1IP SAT1 SELENOW SERPINA5 SERPING1 SLPI SRGN TFAP2B TIMP1 TYROBP VWA1

Column: 41598_2025_3625_MOESM1_ESM.pdf-10-FCER1G
Genes (47): ALOX5AP ARHGDIB BCL2A1 C1QA C1QB CCL3 CCL3L1 CCL4 CCL4L2 CD14 CD53 CD68 CTSS CXCL8 CYBB DUSP11 FCGR2A FPR1 FYB1 GPR183 HLA-DMB HLA-DPB1 HLA-DQA1 HLA-DQB1 HLA-DRA HLA-DRB1 IFI16 IGSF6 IL1B ITGB2 LCP1 LGALS1 LST1 MAFB MEF2C MNDA MS4A7 NR4A2 PLAUR PLEK PTPRC RGS1 RGS2 S100A9 SH3BGRL3 SPI1 TMSB10

Column: 41598_2025_3625_MOESM1_ESM.pdf-11-PFN1
Genes (46): ANXA1 ARL4C ARPC1B C1QC C1orf162 CD163 CD302 CD83 CD84 CD86 CLEC2B CSF1R CXCR4 DUSP2 EIF4A3 EVI2B F13A1 FCGR1A FCGR3A FXYD5 GLIPR1 GNAI2 HCK HCST HLA-DMA HLA-E KCTD12 LILRB2 MARCKS MRC1 MS4A4A NPC2 PTGER4 PTPRE RAB31 RIPK2 S100A4 S100A8 SAMHD1 SAMSN1 SGK1 STAB1 STK17B VSIG4 ZEB2 ZFP36

Column: 41598_2025_3625_MOESM1_ESM.pdf-12-CLEC7A
Genes (40): AP1S2 ARPC5 ATF3 C5AR1 CCDC88A CCNL1 CD44 CD52 CELF2 EMB FOLR2 GGTA1 GMFG GPX1 GRB2 GRN HCLS1 INSIG1 ITGA4 JAML LAIR1 LGALS9 LPAR6 LYN MBNL1 NCKAP1L NR4A1 OGFRL1 P2RY13 PLEKHO1 PNRC1 REL RNASE6 SH3KBP1 SLA TGFBI TNFRSF1B TNFSF13B TPM4 UCP2

Column: 41598_2025_3625_MOESM1_ESM.pdf-13-NFKBIZ
Genes (42): A2M APBB1IP BASP1 CARD16 CD37 CD48 CD55 CMTM3 COTL1 COXFA4L3 CSTA CXCL2 CYRIB DNAJB1 EFHD2 EMP3 FABP5 GLUL GPR65 HLA-DQA2 IFI30 IQGAP1 JUNB MPEG1 MSR1 NCF2 OAZ1 PHACTR1 PLTP PPT1 PSAP PYCARD RBPJ RGS10 RHOG RNASE1 RNASE11 RNASET2 SDCBP TNFAIP3 TPM3 VSIR

Column: 41598_2025_3625_MOESM1_ESM.pdf-14-EPAS1
Genes (37): ADGRL4 CAVIN1 CAVIN2 CRHBP EMCN ENG ETS2 FAM167B FLT1 GIMAP4 GIMAP7 GNG11 HLA-DRA ID1 ID3 IFI27 IFITM3 IGFBP4 IL6ST KDR LMO2 MEIS2 NHERF2 PECAM1 PLPP1 PLPP3 PLVAP PTPRB RAMP2 RAMP3 SLCO2A1 SPARC TCF4 TGFBR2 TIMP3 TM4SF1 TXNIP

Column: 41598_2025_3625_MOESM1_ESM.pdf-15-BST2
Genes (41): CD34 CD93 CLEC14A DNASE1L3 DPYSL2 ECSCR EHD4 ELK3 EMP2 ESAM ETS1 EXOC3L2 F8 FCN3 FXYD6 GAS6 GBP4 GYPC HES1 HYAL2 ICAM2 ITGB1 ITM2A LDB2 LIMCH1 LRRC32 MGP MMRN2 NOSTRIN PLAT PMP22 PODXL SH3BP5 SLC14A1 SPTBN1 TEK THBD TM4SF18 TMEM88 VAMP5 ZEB1

Column: 41598_2025_3625_MOESM1_ESM.pdf-16-CD109
Genes (40): APP ARHGAP29 BMPR2 C11orf96 CALCRL CCDC85B CD81 CEACAM1 CNRIP1 CYYR1 DLC1 EFNB2 EGFL7 ERG FAM107A FKBP1A FN1 GIMAP8 GJA1 HEG1 HLA-A MYCT1 NPDC1 PALMD PCDH17 PIK3C2A PTTG1IP RGCC ROBO4 SELE SERPINB6 SLC44A1 SPRY1 STING1 SYNE1 TACC1 TIMP2 TMTC1 UACA UTRN

Column: 41598_2025_3625_MOESM1_ESM.pdf-17-GSN
Genes (29): ACTA2 ANXA11 ANXA2 ASAP1 BGN CD99 CLDN5 ECE1 GARRE1 H1-10 HSPG2 IFI6 ITGA1 KLF2 KLF9 LGALS12 LIMS2 MTHFD2 MYL12A MYL9 PBX1 PEA15 POSTN RAPGEF5 SEPTIN7 SLFN5 TAGLN TMEM204 TPM2

Column: 41598_2025_3625_MOESM1_ESM.pdf-18-PLAC9
Genes (39): AEBP1 C7 CAV1 CCDC80 CCN2 COL1A2 COL3A1 COL4A1 COXFA4L2 CSRP1 DCN EDIL3 EID1 EPB41L2 FILIP1L FRZB FSTL1 HOPX HSPB6 IL33R INHBA LBH LHFPL6 LMOD1 MAP1B MFGE8 MSRB3 MYH11 MYLK NEXN NRGN PLN PPP1R14A RERGL RGS21 RGS5 SEPTIN4 TPM1 WFDC1

Column: 41598_2025_3625_MOESM1_ESM.pdf-19-PDLIM3
Genes (20): ACTN1 C12orf57 CAVIN3 COL14A1 CSRP2 DAAM2 HCFC1R1 IRAG1 ISLR LUM MCAM MYADM NES PLLP ROCK2 RRAS SLIT3 SOD3 TINAGL1 TMEM47

Column: 41598_2025_3625_MOESM1_ESM.pdf-22-HBA1
Genes (47): AIF1 APOD ARMH4 CCN2 CDKN1C CLIC5 CLU CRIM1 DCN FGB FGF1 FTH1 FTL HBA2 HBB HPGD HTRA1 IGFBP2 IGFBP7 IQGAP2 LGALS1 LTF MGP MME MT1E MT1F MT1G MT1H MT1X MT2A MYL9 NPHS2 NPNT PCOLCE2 PLA2R1 PODXL REG1A SOD2 SPOCK1 SPP1 TAOK1 TMSB4X TNFSF10 TNNT2 UACA UMOD VEGFA

Column: 41598_2025_3625_MOESM1_ESM.pdf-23-PTPRO
Genes (49): ACTN4 ALDOB APOE ATF3 CALM2 CLDN4 CRYAB CTSB CXCL2 DST DSTN F2R FOS FOXC1 GOLIM4 GPX3 HIPK2 HLA-DRA HLA-DRB1 HSP90AA1 ITIH5 ITM2B JUN KLF6 MAP1B MMP7 MT1M NES NPHS1 NPR3 PALLD PDLIM2 PIGR S100A4 SEPTIN11 SLK SPARC SPOCK2 SSB TCF21 TGFBR3 THSD7A TJP1 TMEM176A TSPAN1 TSPAN2 WFDC2 ZDHHC6 ZFP36

Column: 41598_2025_3625_MOESM1_ESM.pdf-24-CDC42EP3
Genes (50): ARHGEF3 BGN BST2 CCL2 CD74 CDH6 CFH COL4A3 CXCL1 CXCL3 DACH1 DHRS3 F3 FAM89A HLA-DQB1 HS3ST1 HSPA1A KIAA0040 KLK6 KLK7 LAP3 LGMN MAFB MFSD6 MGST1 NDNF NECAB1 NFKBIA NFKBIZ NTNG1 RASSF4 RDX S100A6 SAT1 SERPINA1 SLC13A1 SLC47A2 SOX4 SRGAP2C SULF1 TIMP3 TMEM176B TNNI1 TPM2 TSC22D3 TYMP USP46 VAMP2 VAMP5 VCAM1

Column: 41598_2025_3625_MOESM1_ESM.pdf-25-NEAT1
Genes (49): ALDH1B1 BCAM CAST CLTRN COL4A4 DNAJB1 DUSP1 EGR1 EID1 ENO1 FGG FKBP5 FNIP2 GMDS ITGB1 ITGB8 KTN1 LGALS2 LRRC2 MYH9 NELL1 NFASC NNMT NQO1 NUPR1 PCSK1N PLAAT4 PLIN2 PTH1R PTMA RAMP1 RFLNB RNF213 RNF220 SAA1 SYNE2 TAGLN TCEAL3 TCIM TLN1 TMEM150C TMSB10 TPM4 TPPP3 TRAM2 USP53 VIM VNN1 WT1

Column: 41598_2025_3625_MOESM1_ESM.pdf-26-PLCE1
Genes (49): ADD3 AKR1B10 CAPN2 CCL20 CCSER2 CD24 CFAP45 CXCL8 DAG1 DCXR DPP6 DPYSL3 ENPEP EPCAM FRY GNAS GSN HIF1A HLA-DQA1 HSPA1B IER2 KRT19 LDHB LOX MGAT5 MYL12A MYLK NUCKS1 OGFRL1 PAFAH1B1 PAWR PEA15 PRKCI PTGER4 RARRES1 RERG SEC62 SEMA5A SEPTIN7 SLC13A3 SLC22A8 SLC28A1 SLC34A2 ST3GAL6 TCEAL2 TUBA1C TXNIP TYRO3 WASL

Column: 41598_2025_3625_MOESM1_ESM.pdf-27-LCN2
Genes (49): ACSM2B ACTB ACTG1 ADIRF ALDH6A1 ANXA2 ARMCX3 BBOX1 CD9 CFI CPEB4 DPEP1 FAT1 FRMD1 GABARAPL2 GBP1 GDA HSPB1 IFITM2 IL32 ITGAV KLHL42 LAMP2 MEGF9 MIB1 MSRB3 MTSS1 NAMPT NDRG2 PAK1 PARM1 PDIA3 PRAP1 RAMP3 RASSF8 RGS5 RIPOR1 SLC4A11 SLIT3 SLPI TACSTD2 TIMP1 TMEM178A TNFRSF11B TNS3 TPM1 TSPAN33 TXN UTRN

Column: 41598_2025_3625_MOESM1_ESM.pdf-28-FAM114A1
Genes (47): ACSM2A ADAMTS1 ADGRG1 AKR1C1 ALS2CL ARHGEF12 ARHGEF26 ARRDC4 BMP7 C12orf75 C1QL1 CA2 CDC14A CERS6 CLDN7 CTDSPL DYNLT3 ERLEC1 FGA GDF15 HP1BP3 HPN IFIT2 KRT18 KRT8 LRP2 NAPSA NEBL PALS1 PARD3B PPP1R15A PTMS PTPN14 RBMS1 RBP5 RCAN1 REG3G RGS4 RRAD SAA2 SEMA3B SLC3A1 STOM TCEAL6 TERF2IP TNFAIP2 VMP1

Column: 41598_2025_3625_MOESM1_ESM.pdf-29-PRDX5
Genes (48): AKR1C3 ANPEP ATRX C1orf21 CA12 CAVIN1 CCL5 CCNL1 CLDN5 COX17 CXCL6 DAB2 DDN EEA1 EXPH5 GLRX GPNMB HABP2 HKDC1 HSPA6 HSPD1 IFI27 ITGA3 KRT17 LRRFIP1 MORF4L1 MS4A1 MVP PARVA PDE4DIP PMEPA1 PRSS23 PTPN13 RHOB SBDS SLC47A1 SMIM24 SNCA SORT1 SRGAP1 SUCLG1 SYNE1 TEAD1 TPI1 TSPAN5 WIPF3 ZBED11 ZFP36L1

Column: 41598_2025_3625_MOESM1_ESM.pdf-30-NFIC
Genes (50): BIRC3 CALU CAV1 CCN6 CHI3L2 CPA3 CR1 CSRP1 CYP1B1 DSC2 EIF4ENIF1 EPB41L5 ERP27 EVA1B FNBP1 FXYD2 GATM GGT1 GOLGB1 GPX2 ITGA1 KANK2 KIAA0232 KRT7 LBH MAL MAP6 NID2 PAM PCMTD1 PLS3 PRKAR2B PRKRIP1 PRRC2B RPLP0 RPS18 RPS2 SEMA3G SH3BGRL2 SKP1 SLC48A1 SLC4A4 ST6GALNAC3 SULF2 SYNPO TAC1 TENM2 TXNRD2 UBC USH1C

Column: 41598_2025_3625_MOESM1_ESM.pdf-31-FMO2
Genes (49): ACP5 AKAP9 AMOT ATP6V0A1 BAIAP2L2 BHLHE40 CD52 CLDN1 CRB2 DBI DEPP1 DNAH5 EBAG9 EIF3M FABP5 FAM20A FBXW11 FLRT3 FOSB FRG1 FRMD3 GPM6B GTF2A2 HLA-DPA1 HSP90B1 IGF1 IL33R KNG1 LPCAT2 LZIC MAGI2 MRPS6 NBEAL1 NFE2L1 NHERF2 OCIAD2 OLFML2B PFKP PON2 RETREG1 RHOBTB3 RNF145 S100A1 SCIN SLC2A12 TCEAL4 TGM2 VCL YWHAZ

Column: 41598_2025_3625_MOESM1_ESM.pdf-32-SLC25A4
Genes (49): AGT APLP2 APOBEC3C APOL1 ARHGAP19 ARPP19 AZGP1 CDKN1B CTSH CYP27B1 EDIL3 EEF1A1 EFEMP1 ELF3 FSTL1 GLTPD2 HMGN2 IMPA2 KYNU LRRK2 MAP2 MOCS2 MYO1B MYO6 NKAIN4 NOX4 NPTN NUCB2 PARD3 PRKG1 PSAP PTPN21 RAB14 RASSF6 RBP4 ROCK1 RPL23A SH3BP5 SIPA1L2 SLC44A4 SPINK1 SRGAP2B STMN1 SYDE2 TANC1 TMEM245 UTP4 VCAN ZNF585B

Column: 41598_2025_3625_MOESM1_ESM.pdf-33-RPLP2
Genes (46): AKR1A1 AMIGO2 BEX2 BMF C3 CCDC68 CCN1 CD151 CHURC1 CLSTN1 CTSV DMD DPYS EFNA1 EPCIP HSPE1 ICAM1 ITM2C LENG1 MAN1C1 MGLL MLXIPL MTRES1 MXRA8 MYL12B NRCAM PAPPA PCMTD2 PDE3B RAB31 RPN2 RPS6KA2 SCAPER SEL1L SELENOW SGSM3 SLC19A3 SMPD1 SOX9 SQOR TFEC TLE4 TPT1 UGT2B7 VTI1A YWHAE

Column: 41598_2025_3625_MOESM1_ESM.pdf-34-COX4I1
Genes (50): ACAT1 AIF1L AK4 ALPL AOC1 ARHGEF37 ATP2B1 BTG3 CDK6 CKAP4 CLDN11 CMTM3 COX7A1 CYP4F3 DAPL1 DNAJC22 EMP2 FABP3 GOLGA4 GSTA2 HAVCR2 ITGB5 L1CAM LAMP5 LNPEP MACC1 MAL2 MIX23 MRPL33 NECTIN2 NLRP1 NPM2 NRP2 NUDT4 OGA PBLD PHACTR4 PNRC1 PPIF RCN2 RNF181 RPL39 SLC25A5 STON2 TCEAL9 TMEM139 TPSB2 TXNDC15 UGT2A3 WTAP

Column: 41598_2025_3625_MOESM1_ESM.pdf-35-KHK
Genes (48): ABCC4 ANKRD36C AQP9 ARL9 ARPC5 ATP1A1 CHI3L1 COL1A2 CPQ CTSD DCBLD2 DCDC2 DUSP23 ELOVL4 FBLIM1 GAS1 GPX8 HNRNPK KLF10 KLF4 LIX1 LRRC37A3 MICU1 MINDY2 NCEH1 NDRG1 P3H2 PAPSS2 PHETA2 PLGRKT POLR3E RAI14 RBM3 RPL13 RPL23 RPL3 RPL31 RPS27 SLC15A4 SLC17A5 SNX10 TKT TMIE TP53I11 VKORC1 WSB1 ZC2HC1A ZNF440

Column: 41598_2025_3625_MOESM1_ESM.pdf-36-TM4SF18
Genes (46): ABRACL ARHGAP28 BEX4 C1orf198 CA10 CD2AP CIMAP1B CLDN3 COG7 CPNE3 DYNLL1 EMP3 ENPP3 FLNA GABPB2 GULP1 IGIP IKBIP MYADM NCS1 NEFH PINLYP POLR2A RAB2A RBM42 RGS1 RGS10 RPL8 RPS19 RPS6KA3 SDC2 SELENOS SERPINE2 SLC12A1 SMARCA2 SULT1A2 TFPI2 THAP5 TMEM177 TMEM18 TMEM52B TMEM98 TTC39A VWA1 ZC3H7B ZNF282

Column: 41598_2025_3625_MOESM1_ESM.pdf-37-CARD16
Genes (47): ABHD11 AMN ANKRD27 ARF6 B9D1 BHMT2 CAPS CAPZB CD46 CNN2 CREB5 DKK3 DOCK5 DUSP16 ECHS1 ERBB4 GADD45A GPR160 ILDR2 INSIG1 ISG20 ITM2A KAT2B KCTD9 LIN7C LRG1 MAGT1 MESP1 MIER1 NKD1 OSTM1 PIEZO1 PIGK PLS1 PLSCR1 RFC1 RPL29 RPS16 SEPTIN10 SHMT1 SIRPA SMUG1 SUMO2 TCEAL7 THY1 TMEM47 TSLIG3A

Column: 41598_2025_3625_MOESM1_ESM.pdf-38-TRIM38
Genes (47): ADAP2 ANK2 ANTXR1 ARHGAP21 ARHGAP5 AVPI1 CCNI CDC42EP2 CFAP119 CHD3 CIB1 CKS2 CXCL10 DNAJB4 FJX1 GAS6 GJA1 GPC3 HIRIP3 HMOX1 HOOK1 HTATSF1 IL17RB ILRUN KIF13A MS4A6A NAP1L1 NBPF26 NFKBID NR1H4 NUP88 OXTR PFDN1 PURA RBM47 RNF150 SGCB SGMS1 SLC6A8 SMARCD3 SON SPATA22 SQLE SRI TMOD3 TNS1 VEGFB

Column: 41598_2025_3625_MOESM1_ESM.pdf-39-ANKRD33B
Genes (48): AASDHPPT AEBP1 ARL13B ARPC2 CCDC85C CD59 COL4A5 DEK DNAJB6 EHD4 FBXO6 FLOT2 FYN GDPD1 GPRIN3 HDGFL3 KIF5B LYRM2 MAP9 PHC2 PNMA6A POLR2L PSIP1 PTPRA RBBP6 RELL2 RHEB RIC1 S100A11 SCOC SEMA4B SFRP1 SGCE SLC9D1 SMAD7 SNX25 SOST SUPT16H SYNGR2 TACC2 TAF3 TENM3 TENT5A TIMP2 TINAG TLE5 UBFD1 YEATS4

Column: 41598_2025_3625_MOESM1_ESM.pdf-40-SREBF1
Genes (46): AHNAK AK8 AOPEP BAIAP2 BST1 CCBE1 CEP19 CLDN2 COL12A1 COL8A1 DIO1 DNAJC3 EIF2D FAM3C FEZ2 FGF9 FGFRL1 GABARAP GEM GPRC5A HIKESHI HNRNPM HSPB8 IER3 IFRD1 JAK1 KCNMB2 KHDRBS1 MTDH PLEKHA1 PRDX2 RB1CC1 RBPJ RPS6 SCLY SERINC1 SERINC3 SERINC5 SKAP2 SKIC3 SLC7A7 STX2 TPMT ZCRB1 ZFYVE21 ZNF692

Column: 41598_2025_3625_MOESM1_ESM.pdf-41-MAP3K20
Genes (45): ABCC6 ADM2 ALCAM AMBP ANKRD12 APBB2 APOC3 ATP2C1 CDC123 COTL1 CXXC5 DPP4 ECM1 EPM2A FBXO28 HPD HPS5 HSPH1 IQGAP1 LAYN LUC7L2 LYSMD1 MACROD2 MAP7D2 MIOX MYDGF NABP2 NR2F2 OAZ2 PLBD1 PTN RPS25 SDCBP SH2D6 SHC1 SHISA2 SMAD5 SMIM1 SYTL2 TBC1D5 TICAM1 TMX4 TRIM47 XPC XPNPEP2

Column: 41598_2025_3625_MOESM1_ESM.pdf-42-TM9SF3
Genes (20): ALDH1A1 ANXA3 ARHGEF40 BCL2L2 CCDC80 CFAP97 EPSTI1 GSTZ1 L3MBTL3 MPV17L NEFM NFIB PCMT1 RDH10 SLC23A1 SLC25A11 SLC25A17 SSRP1 TRIM24 UCHL5

Column: 41598_2025_3625_MOESM1_ESM.pdf-43-ligand
Genes (11): ADM ANXA1 COL1A2 COL4A1 COL4A2 CXCL12 GDF15 LAMB1 MIF NAMPT SPP1

Column: 41598_2025_3625_MOESM1_ESM.pdf-44-FN1
Genes (5): COL1A2 COL4A1 COL4A2 FN1 LAMB1

Column: 41598_2025_3625_MOESM1_ESM.pdf-45-COL4A2
Genes (8): APP CADM1 CD46 CD99 COL4A2 ESAM FN1 PTPRC

Column: 41598_2025_3625_MOESM1_ESM.pdf-45-SDC4
Genes (7): CADM1 CD74 CD99 ESAM JAG1 MRC1 SDC4

Column: 41598_2025_3625_MOESM1_ESM.pdf-46-ITGB2
Genes (16): ADM COL4A3 CXCL12 FN1 GAS6 GDF15 GRN HBEGF ITGB2 LAMB1 MIF PECAM1 PTN PTPRM SPP1 VEGFA

Column: 41598_2025_3625_MOESM1_ESM.pdf-46-ICAM1
Genes (16): CALCRL CXCR4 ERBB4 FLT1 ICAM1 ICAM2 KDR MERTK NUCLEOLIN PECAM1 PTPRM SDC1 SDC2 SORT1 TGFBR2 TYRO3

Column: 41598_2025_3625_MOESM1_ESM.pdf-47-FN1
Genes (12): APP CADM1 CD99 CDH1 CDH5 COL4A3 DSC2 ESAM FN1 LAMB1 PTPRC SELE

Column: 41598_2025_3625_MOESM1_ESM.pdf-47-ITGAV_ITGB8
Genes (11): CADM1 CD74 CD99 CDH1 CDH5 CEACAM1 DAG1 DSG2 ESAM MRC1 SDC1

Column: 41598_2025_3625_MOESM1_ESM.pdf-48-miRDB
Genes (30): ACSL3 ADCY7 ANKS1B ARMCX1 ATP7A CBX5 CRIM1 F3 FBXO8 FBXW7 FEZ2 FOXO1 GALNT18 HMGCS1 HSP90B1 INPP5B KAT6A KPNA3 LMO2 PAX6 PTBP2 RHOB RRAS2 RUBCNL SEPTIN6 SIAH1 SLC35G2 SLC4A4 SP3 UBR5

Column: 41598_2025_3625_MOESM1_ESM.pdf-48-mirnet
Genes (30): ATM CAPRIN1 CDC27 CDK2 CDS1 CFTR CHUK CXCL2 CYB5A E2F1 ECT2 F3 FABP7 FOXO1 FOXO3 IGF1R IL6 IL6ST ITGB1 LGALS8 LIF LMO2 MDM2 MEF2C MKNK2 PARP1 PRDM1 RHOB SCARB1 STMN1

Column: 41598_2025_3625_MOESM1_ESM.pdf-48-TargetScan
Genes (29): ACSL3 ARMCX1 ATP7A C18orf54 CYTIP ECT2 FBXO8 FBXW7 FOXO1 GALNT18 GTPBP8 GTSF1 HSP90B1 IL6ST INPP5B LACC1 LAYN LELP1 LMO2 NFIA PDZD11 PTS RHOB RNF145 SLC37A3 SLC4A4 SNX24 TBC1D17 WDR62

Column: 41598_2025_3625_MOESM1_ESM.pdf-48-monocle
Genes (29): AIF1 APOD ARMH4 CCN2 CDKN1C CLIC5 CRIM1 DCN FGF1 HPGD HTRA1 IGFBP2 IGFBP7 IQGAP2 LGALS1 MGP MME MYL9 NPHS2 NPNT PCOLCE2 PLA2R1 PODXL PTGDS SPOCK1 TMSB4X TNNT2 UMOD VEGFA

Column: 41598_2025_3625_MOESM1_ESM.pdf-48-hdWGCNA
Genes (29): AMIGO2 C1QL1 CDC42EP2 CFAP45 CLDN11 CMYA5 COL4A4 CRIM1 DDN F2R F3 FRY HSPA5 KLHL42 LOX MAP1B MAP6 MGAT5 MTSS1 MYL9 PTH1R RAMP3 RCAN1 SLC7A8 SPARC SPOCK2 TMSB4X TNNI1 WT1

Column: 41598_2025_3625_MOESM1_ESM.pdf-49-MEF2D
Genes (34): APC ATP5IF1 C5orf34 CAPRIN1 CFAP184 CXXC4 DCAF12 DLGAP1 ECT2 FAM199X GDPD1 GPX8 ICAM1 IFIH1 IL6ST ITPR3 JAKMIP2 LRRC34 MDK METAP1 NFIC NMNAT2 PALS1 PKP4 PSIP1 RNF145 RNF34 SLC23A2 SLC39A8 SMARCD1 STIM1 SYNCRIP UHMK1 ZNF500

Column: 41598_2025_3625_MOESM1_ESM.pdf-49-PHF20L1
Genes (34): APOBEC4 BRINP3 CCT3 CNOT1 DNAJC6 EIF4E3 FZD4 G3BP1 GABPB2 KBTBD6 LHX8 MARCHF3 METAP1 MFSD6 MPZ MSI2 MYBL1 NF2 OTUD4 PDS5B PHIP RAP2A RBPJ RPS6KB1 SCN1A SLC26A7 STK39 TSLIG3A WASL ZBTB4 ZC3H6 ZEB1 ZFHX3 ZZZ3
